Paper: PMC9889514
Gene lists read by software from the paper's tables and supplementary files (Rummagene). Names were converted to human gene symbols, whatever the organism studied; row order is not kept.

Column: 277_2022_Article_5055.nxml--Gene
Caption: The expression levels of some abnormally expressed lncRNAs and mRNAs in **3**  Comparison of mRNAs expressionLYNTLR4TAB2PTGS2CXCL8CFLARTRIM25TNFAIP3
Genes (8): CFLAR CXCL8 GAPDH LYN PTGS2 TLR4 TNFAIP3 TRIM25

Column: 277_2022_Article_5055.nxml--mRNA
Caption: The expression levels of some abnormally expressed lncRNAs and mRNAs in **3**  Comparison of mRNAs expressionLYNTLR4TAB2PTGS2CXCL8CFLARTRIM25TNFAIP3
Genes (7): CFLAR CXCL8 LYN PTGS2 TLR4 TNFAIP3 TRIM25

Column: 277_2022_5055_MOESM2_ESM.doc-0-Gene_ID; 277_2022_5055_MOESM2_ESM.doc-0-LncRNAs
Caption: patients were identified. Then, we identified 30 mRNAs related to proliferation, apoptosis and thrombosis (**supplementary information 2**)  Supplementary file2 (DOC 64 KB)
Genes (30): ADGRE5 AQP9 CXCL1 CXCL8 CXCR2 DENND3 FCGR2A GCA GLUL IGF2R IL1R2 IL4R IQGAP1 IRF1 LITAF LYN MCL1 MMP9 MNDA MSL1 NABP1 NAMPT PLEK PTGS2 PTPRC PTPRE SERPINA1 SLC2A3 SORL1 TRIB1
